Paper: PMC5803214
Source: Rummagene, which extracts columns of genes from supplementary tables. Genes are given as human symbols even where the study used another organism, and not in the table's order.

Column: 41598_2018_Article_20791.nxml--Unnamed_1
Caption: To validate our microarray data, 8 lincRNAs were randomly chosen from HIV-**1**  Selected differentially regulated genes in HIV-1 and HIV-2 infected MDMs day-7 post infectionCRIP15.5059075/UpGTF3C38.82112/UpMBD54.245325/UpOR5H145.31867/UpRNF157XPNPEP3CEP170CUL2DDX3XFOSFURINPIKFYVERAP2ARBBP4SHPRHSNRNP40SRSF9TRIM52ZC3H12D
Genes (19): CEP170, CRIP1, CUL2, DDX3X, FOS, FURIN, GTF3C3, MBD5, OR5H14, PIKFYVE, RAP2A, RBBP4, RNF157, SHPRH, SNRNP40, SRSF9, TRIM52, XPNPEP3, ZC3H12D

Column: 41598_2018_20791_MOESM3_ESM.xlsx-HIV-1_vs_uninfected_Control_up-Unnamed_4
Caption: MDMs. The differentially regulated mRNAs in HIV-1/HIV-2 groups are listed in the Supplementary Table **S2**  Supplementary Table S2
Genes (165): AADACL3, ADAP1, AHDC1, ALOX5AP, ANKS4B, AP1S3, ARHGAP17, ARHGAP42, ARHGDIG, ARHGEF28, ASMT, ATG9B, ATOH7, ATXN10, BAIAP2L1, BARX2, BORCS8, C11orf86, CASKIN1, CASTOR1, CCNK, CDC14C, CDH7, CDHR1, CDK15, CECR2, CGB2, CHIT1, CHRNA1, CIDEA, CLDN12, CNST, COL20A1, COLGALT2, CRIP1, DDX54, DENR, DIO2, EBF4, EFCAB10, ELMOD3, ELN, ERFE, FAAH, FAM186A, FCRL3, FETUB, FIBIN, FSTL5, FXYD4, GLDN, GPM6B, GPX6, GSTM5, GTF3C3, HAS1, HLA-DOA, IHH, IL37, IMPG1, INTU, KIF4A, KLHL29, KMT2E, KRT35, KRT6A, KRT74, KRTAP1-5, KRTAP10-9, KRTAP3-3, KRTAP4-7, KSR2, LCE1E, LENEP, LRP1, LRRD1, M1AP, MAGEA8, MBD5, MMP10, MOBP, MSMB, MYRIP, NALCN, NAP1L4, NAPRT, NHLH2, NIBAN3, NLGN2, NTSR1, OR1C1, OR1D5, OR1I1, OR2J2, OR2M3, OR5H1, OR5H14, OXR1, PCDHA11, PCDHB4, PHF20L1, PHLDA1, PKNOX2, PLEKHH1, PNLIPRP1, PNMA8B, POLR2F, PPIAL4G, PRDM2, PRKAR1B, PROKR2, PRPF39, PRSS16, PRY2, PSMD10, PTGER3, PTK2B, PYCR1, RAD21L1, RBM14, RCL1, REDIC1, RNF175, SACK1G, SCD5, SERINC4, SGO1, SHANK2, SIX2, SLC10A4, SLC17A6, SLC22A17, SLC25A16, SLC30A10, SNTG1, SOWAHA, SPANXA1, SPHKAP, SRGAP2B, ST8SIA4, STRC, SYCE2, TAF3, TAS2R43, TIPE1, TM4SF1, TMEM40, TPM3, TSSK1B, TTC24, TYRP1, UBE2M, UMODL1, VGLL1, VSIG4, VWA5B1, WDR93, YY1AP1, ZC3H12D, ZDHHC8, ZMYM2, ZNF705G, ZNF780A, ZSCAN20, ZSCAN22

Column: 41598_2018_20791_MOESM3_ESM.xlsx-HIV-1_vs_uninfectedControl_down-Unnamed_4
Caption: MDMs. The differentially regulated mRNAs in HIV-1/HIV-2 groups are listed in the Supplementary Table **S2**  Supplementary Table S2
Genes (32): ACVR1B, ADAM33, ARL9, CASQ1, DBNDD1, DISP3, DNAH10, DOP1A, FAM194C, FBN3, FBXW10B, FTMT, GALR2, GPR142, GPRC6A, HOMER2, KRTAP5-10, NSD1, OR4S1, PYCR3, RFX8, RNF157, SEMA4F, SNX30, SPACA9, SPINK14, TMEM39B, WFDC9, XPNPEP3, ZBTB3, ZFP57, ZNF568

Column: 41598_2018_20791_MOESM3_ESM.xlsx-HIV-2_vs_uninfected_Control_up-Unnamed_4
Caption: MDMs. The differentially regulated mRNAs in HIV-1/HIV-2 groups are listed in the Supplementary Table **S2**  Supplementary Table S2
Genes (278): ABCD3, ACLY, ACSL3, ACTL6B, ADAMDEC1, ADAP1, ADRA2B, AGER, AKAP10, ANKRD11, ANKRD12, AP1S3, ARHGAP17, ARHGAP24, ARHGAP42, ARHGEF28, ASXL2, ATG9B, ATOH7, BAIAP2L1, BARX2, BAZ2A, BBX, BCL9L, BMI1, BOD1L1, BORCS8, C11orf86, CASKIN1, CASTOR1, CBX8, CDC14C, CDH7, CDHR1, CDK15, CECR2, CELF1, CEP170, CGB2, CHAC1, CHD9, CHIT1, CHRNA1, CIDEA, COL20A1, COL27A1, COLGALT2, COPG1, CORO1C, CRIP1, CUL2, DDX17, DDX3X, DDX54, DENR, DIO2, DYSF, EBF4, EEF1AKMT2, EFCAB10, EHBP1L1, EIF4E, ELF1, ELMOD3, ELN, EML4, ERFE, ERP44, EXOC8, FAAH, FCRL3, FETUB, FGD4, FIBIN, FICD, FOS, FSTL5, FURIN, GAS2L3, GOLIM4, GOLPH3, GPM6B, GPX6, GPX7, GSN, GTF3C3, HAS1, HIC2, IL1RN, IMMT, IMPG1, INTS3, INTU, KCTD12, KIF21A, KLF6, KLHL28, KMT2E, KRT13, KRT35, KRT74, KRTAP1-5, KRTAP10-9, KRTAP3-3, KRTAP4-7, KSR2, LARP7, LCE1E, LDAF1, LDAH, LENEP, LENG8, LIMCH1, LRP1, MARCHF6, MBD5, MOBP, MOGAT1, MSL2, MYO18A, MYRIP, NAA16, NALCN, NAP1L4, NAPRT, NBEAL1, NCOA2, NES, NFKBID, NIBAN3, NLRP4, NMUR1, NT5C2, NUTM2D, NXNL2, OFD1, OLR1, OR1C1, OR1D5, OR1I1, OR2J2, OR2M3, OR5H1, OR5H14, PBXIP1, PCDHA11, PCDHB4, PDCD11, PDCD7, PDLIM7, PHACTR2, PHLDA1, PIEZO1, PIKFYVE, PKNOX2, PLEKHH1, PNISR, PNLIPRP1, PNMA8B, POGZ, POLR2F, POTEM, PPAT, PPIAL4G, PPP1CB, PPP2R1A, PRDM2, PRELID2, PRICKLE1, PRKAR1B, PROKR2, PRPF39, PRSS16, PRY2, PTGER3, PTK2B, PTPRC, RAD21L1, RANBP3, RAP2A, RAP2C, RBBP4, RBM14, RCL1, REDIC1, RNF175, RO60, RRN3, SACK1G, SAT1, SCAPER, SCHIP1, SERINC4, SFSWAP, SGO1, SHANK2, SHPRH, SIPA1L3, SIRT6, SIX2, SLC10A4, SLC22A17, SLC25A20, SLC25A36, SLC30A10, SMC1A, SMC4, SNRNP40, SNTG1, SPACA5, SPANXA1, SPATA6L, SPHKAP, SRGAP2B, SRRM1, SRSF9, STRC, STXBP4, SYCE2, TAF1A, TAF3, TAOK1, TBL1XR1, TBX21, TCERG1, TCF25, TCF7L2, TCL1B, THEM4, TIPE1, TM4SF1, TMA16, TMEM168, TMEM178A, TMEM40, TNFRSF12A, TOP1, TP53INP2, TPM3, TPR, TRA2A, TRIM52, TRPM7, TSC22D2, TSSK1B, TTC24, UBXN11, UFM1, UMODL1, USP15, USP16, VASP, VGLL1, VWA5B1, WDFY3, WDR93, WSB1, XRRA1, YWHAH, YY1AP1, ZBTB43, ZC3H11A, ZC3H12D, ZDHHC17, ZDHHC21, ZDHHC8, ZFAND5, ZMYM2, ZNF12, ZNF234, ZNF257, ZNF324, ZNF493, ZNF518A, ZNF780A, ZNF846, ZNF852, ZSCAN20

Column: 41598_2018_20791_MOESM3_ESM.xlsx-HIV-2_vs_uninfectedControl_down-Unnamed_4
Caption: MDMs. The differentially regulated mRNAs in HIV-1/HIV-2 groups are listed in the Supplementary Table **S2**  Supplementary Table S2
Genes (13): BMP7, CHSY3, CIMIP5, ELAVL4, FCER1A, HOXC10, LYNX1, MALL, MUCL1, PCDHA7, PLAU, UBAP1, UROS
